Paper: PMC6746958
Gene lists read by software from the paper's tables and supplementary files (Rummagene). Names were converted to human gene symbols, whatever the organism studied; row order is not kept.

Column: Table_2.xlsx-Supp_Table_6_Gran-Unnamed_3
Caption: in 1,192 samples. 11,193 (2.36%) CpGs on this array were highly correlated (rs ≥ |0.**7**)  Click here for additional data file
Genes (29): PTPN7 MCF2L2 RGL1 UAP1 MPO ATP2C1 NPC1 WDR20 DCP1A ZNF516 PRKAG2 HIPK3 CAST TMEM63A ARHGAP15 DYRK4 IQCB1 TBCD XXYLT1 CARS2 FOXN3 CHST15 CPSF3 CCNH SLC51A TMEM52B S100A8 PTPRE C1orf105

Column: Table_2.xlsx-Supp_Table_7_CD4-Unnamed_3
Caption: in 1,192 samples. 11,193 (2.36%) CpGs on this array were highly correlated (rs ≥ |0.**7**)  Click here for additional data file
Genes (26): CLNK WDR82 SH3GL1 BRCA2 NKG7 FBLN7 ZC3H3 CCDC12 CHSY1 CTNNBIP1 MAP3K8 ARMC2 WNK1 MAEA SPIDR TRIM35 DGKA FGR CHD3 TGFBI RASAL1 NCALD TCF7 RCAN3 CD300LB RAB27A

Column: Table_2.xlsx-Supp_Table_8_B_cells-Unnamed_3
Caption: in 1,192 samples. 11,193 (2.36%) CpGs on this array were highly correlated (rs ≥ |0.**7**)  Click here for additional data file
Genes (31): TBCD TRPV1 RPS6KA2 SSH3 TG PRDM10 CHLSN CD81 SPACA9 TRERF1 NFATC1 TTLL10 TSPAN14 MGAT4A SORL1 MAD1L1 DENND2D IL10RA LRP5 ALPP CD82 MGMT IQSEC1 MUC4 KCNQ1 CARD11 FLCN RAVER1 PRKAG2 SYBU ABTB2

Column: Table_2.xlsx-Supp_Table_9_CD8-Unnamed_3
Caption: in 1,192 samples. 11,193 (2.36%) CpGs on this array were highly correlated (rs ≥ |0.**7**)  Click here for additional data file
Genes (13): CD2 CD3G SRSF3 CD8A CUX1 TAP1 AGO2 CD248 HLA-E LRRC27 ZC3H3 CD8B TET3
